Paper: PMC11335878
Source: Rummagene, which extracts columns of genes from supplementary tables. Genes are given as human symbols even where the study used another organism, and not in the table's order.

Column: 41467_2024_Article_51336.nxml--Name
Genes (17): CCT2, CCT5, CCT4, CCT7, CCT6A, TEN1, NHP2, POT1, NOP10, CCT8, CCT3, GAR1, ACTB, BLOC1S3, CTC1, RIOK2, TERF1
